Gene lists read by software from the paper's tables and supplementary files (Rummagene). Names were converted to human gene symbols, whatever the organism studied; row order is not kept.

Genes (27): ANXA3, ANXA5, C6orf58, CALR, CBX3, CLIC1, EEF1G, ERP29, GSTP1, HNRNPC, HNRNPF, HNRNPL, HSPA9, IVD, LMNB2, NME1, NPM1, PA2G4, PCNA, PDIA3, PPIA, PRDX3, PRDX6, RAN, RSF1, TLN2, TPM3
Column: CAM4-9-5767.nxml--Gene
Caption: treated with P4 (100 and 300 µM), we identified 51 differentially expressed (fc > **2**)  Identifications of proteins that were significantly different between whole‐cell lysates of 100 µM P4 vs control and 300 µM P4 vs control in U87 cell lineHNRPFNDKASTML2SYAMEF1GEZRIPA2G4TCPGENOAANXA3ANXA5AATMATPAATPBCLIC1CBX3CISYERP29FUMHG3PRANHSP7CHNRPCHNRH1HNRPLRA1L2IVDLMNB2MPPANDUS3PCNAGDIBRSF1RUVB1TLN2TXND5TPM3CALRPDIA3AL1A3ECHMLEG1GSTP1NPMPPIAPRDX6GRP75PRDX3CH60

Paper: PMC7433824
